Gene lists read by software from the paper's tables and supplementary files (Rummagene). Names were converted to human gene symbols, whatever the organism studied; row order is not kept.

Genes (10): FOSB, ADORA3, DUSP1, FOS, SELENOP, LGMN, CHST13, HS3ST2, RNASE1, F13A1
Column: TAN-85-267.nxml--Gene_symbol
Caption: cultured alone or in bidirectional matched (S1 = S4 + S5) and mismatched MLCs (S**2**)  Downregulated genes in matched vs mismatched MLC aFCSEPP1F13A1RNASE1FOSLGMNDUSP1FOSBADORA3HS3ST2CHST13

Paper: PMC5054849
